Gene lists read by software from the paper's tables and supplementary files (Rummagene). Names were converted to human gene symbols, whatever the organism studied; row order is not kept.

Genes (6): IL4, IL2, IL10, TNF, IL5, IL6
Column: v1.xml-Table_3-Variable; v1.xml-Table_4-Variable

Paper: PMC4220448
